Paper: PMC4819506
Source: Rummagene, which extracts columns of genes from supplementary tables. Genes are given as human symbols even where the study used another organism, and not in the table's order.

Column: main.nxml--Biomarker
Caption: which includes the 29 selected inflammatory markers chosen for revision in the current study (**Table 2**)  Relationships between inflammatory biomarkers and risk of 90-day mortalityCCL4CCL20CD40-LCHI3L1CXCL1ECPSELECX3CL1FSGAL3GDF15hK11IL-1-RAIL-6IL-6-RAIL-8IL-16IL-18IL-27-ALOX-1MCP1NEMORAGEST2U-PAR
Genes (17): GDF15, LGALS3, CCL20, IKBKG, SELE, RNASE3, IL6, CCL4, CCL2, IL27, CHI3L1, CD40LG, CX3CL1, IL18, KLK11, CXCL1, PLAUR
